Gene lists read by software from the paper's tables and supplementary files (Rummagene). Names were converted to human gene symbols, whatever the organism studied; row order is not kept.

Genes (5): IL10 IL17A IL2 IL4 IL6
Column: main.nxml-Table_4-Unnamed_0

Paper: PMC11519436
